Source: Rummagene, which extracts columns of genes from supplementary tables. Genes are given as human symbols even where the study used another organism, and not in the table's order.

Genes (40): RORC, UBAP1L, PFKFB2, ANKRD22, NEIL3, AP1S2, NKG7, RAP1GAP, TMEM170B, IRAK3, TVP23C-CDRT4, CMC1, CDRT4, RNF182, IL32, GZMM, SMPD3, OLAH, MFNG, EVI2A, CD8B, CD177, LIN7A, IL18R1, CTSW, SARM1, TFEC, TPST1, TMEM120B, CNTNAP3, TLR4, BMX, PLEKHB1, SLC4A10, DAAM2, TGFBR1, TICAM2, KCNAB2, JPT2, IL2RB
Column: ijgm-14-9977.nxml--Symbol
Caption: was the most up- and down-regulated DEmRNA in AMI and MF after AMI, respectively (**Table 1**)  Top 10 Up- and Down-Regulated DEmRNAsAMI vs NorPFKFB2CD177IL18R1BMXDAAM2IRAK3CNTNAP3TLR4OLAHTPST1SLC4A10CTSWSMPD3IL32IL2RBGZMMCD8BTICAM2NKG7RORCMF after AMI vs NorTVP23C-CDRT4EVI2ALIN7ATFECNEIL3ANKRD22AP1S2TGFBR1TMEM170BCMC1UBAP1LSARM1CDRT4RNF182PLEKHB1JPT2RAP1GAPKCNAB2TMEM120BMFNG

Paper: PMC8702784
